Paper: PMC9627855
Gene lists read by software from the paper's tables and supplementary files (Rummagene). Names were converted to human gene symbols, whatever the organism studied; row order is not kept.

Column: main.nxml--Gene
Caption: the SCN5A gene is classified as having definitive evidence as a cause for BrS (**Table 2**)  Genes Associated With BrSSCN5AGPD1LCACNA1CCACNB2bSCN1bKCNE3SCN3bHCN4KCND3KCNJ8CACNA2D1KCNE5RANGRFKCND2TRPM4SCN2BPKP2ABCC9SLMAPKCNH2SCN10AFGF12SEMA3A
Genes (20): SLMAP FGF12 KCND3 PKP2 HCN4 RANGRF KCNJ8 KCNE5 SCN10A ABCC9 SCN2B TRPM4 SEMA3A SCN5A KCND2 KCNH2 GPD1L KCNE3 CACNA2D1 CACNA1C
